Source: Rummagene, which extracts columns of genes from supplementary tables. Genes are given as human symbols even where the study used another organism, and not in the table's order.

Genes (1968): AACS, ABCA13, ABCB7, ABCC1, ABCC4, ABCD1, ABCD3, ABCF1, ABHD12, ABI2, ABL1, ABL2, ABLIM1, ABR, ABTB2, ACACA, ACADVL, ACO2, ACOT13, ACOT9, ACSL1, ACSL3, ACTN1, ACTN4, ADAM10, ADAM15, ADAP2, ADARB1, ADAT1, ADCY3, ADCY6, ADD1, ADGRA3, ADGRE5, ADGRF3, ADGRL1, ADIPOR1, ADNP, ADPGK, ADPRS, ADRA2C, ADRM1, ADSL, ADSS2, AFAP1, AFAP1L1, AFDN, AFF1, AFF4, AFG3L2, AGAP1, AGAP3, AGBL5, AGFG1, AGFG2, AGK, AGO2, AGPAT1, AGPAT2, AGTRAP, AHDC1, AHR, AHRR, AIFM1, AK3, AK4, AKAP10, AKAP13, AKAP19, AKAP8L, AKIRIN1, AKT1S1, ALDH1L2, ALG8, ALG9, ALKBH5, ALMS1, ALYREF, AMBRA1, ANAPC1, ANAPC11, ANAPC7, ANGEL2, ANKH, ANKHD1, ANKHD1-EIF4EBP3, ANKLE2, ANKRD11, ANKRD13C, ANKRD28, ANKRD30BL, ANKRD33B, ANKRD52, ANKS1A, ANKS3, ANKS6, ANKUB1, ANLN, ANP32E, ANTXR1, ANXA6, ANXA8L1, AP1B1, AP1S1, AP2A1, AP2B1, AP2M1, AP3S2, APBB3, API5, APLP2, APOL2, APOLD1, APP, ARAP1, ARF3, ARFGEF2, ARFRP1, ARHGAP1, ARHGAP11A, ARHGAP27, ARHGAP32, ARHGAP39, ARHGAP4, ARHGEF11, ARHGEF12, ARHGEF4, ARID1A, ARID1B, ARID2, ARID4B, ARIH1, ARK2N, ARL5A, ARMH1, ARMH3, ARMH4, ARNT, ARPC1A, ARPC1B, ARPC4, ARPC4-TTLL3, ARPC5, ARPIN, ARPIN-AP3S2, ARPP19, ASAP1, ASB13, ASNS, ASPH, ASXL2, ATAD2, ATAD3A, ATAD3C, ATE1, ATF3, ATF6, ATG2A, ATG7, ATL3, ATN1, ATOX1, ATP11A, ATP1B1, ATP1B3, ATP2A2, ATP2B1, ATP2B4, ATP5PB, ATPSCKMT, ATXN7L3B, AXIN1, B3GALNT2, B4GALNT1, B4GALT1, B4GALT3, B4GALT5, B4GALT7, BABAM1, BACE2, BACH1, BAHCC1, BAIAP2, BANP, BAX, BBX, BCAR1, BCAR3, BCAT2, BCL2L2-PABPN1, BCL7B, BCOR, BCR, BID, BIN1, BIRC2, BLCAP, BLMH, BLOC1S3, BLOC1S6, BLTP2, BLVRA, BMERB1, BMP6, BMPR1A, BOP1, BRD1, BRD3, BRD3OS, BRD4, BRD9, BRI3, BRI3BP, BRSK2, BSG, BST2, BTAF1, BTBD1, BTBD3, BTRC, BUD23, C12orf57, C19orf44, C1QBP, C22orf39, C2CD3, CABLES1, CACNA2D1, CALR, CAMKK2, CAMTA1, CAND1, CANX, CAPN15, CAPZA2, CAPZB, CARS1, CAST, CASZ1, CBL, CBR4, CBY1, CCDC134, CCDC174, CCDC200, CCDC22, CCDC47, CCDC6, CCDC85C, CCDC88A, CCM2, CCNC, CCND1, CCNF, CCNG1, CCNK, CCNT2, CCNY, CCT3, CCT4, CCT5, CCT6A, CD109, CD151, CD276, CD320, CD44, CD81, CDC123, CDC26, CDC42SE2, CDCA5, CDCP1, CDH1, CDIN1, CDIP1, CDK13, CDK17, CDK6, CDKL5, CEACAM19, CEBPB, CELF1, CELSR1, CENPO, CENPT, CEP250, CEP295NL, CEP72, CEP85, CERK, CERS2, CERS6, CGN, CHADL, CHCHD3, CHD2, CHD3, CHD4, CHD7, CHERP, CHFR, CHLSN, CHML, CHMP1B, CHN1, CHPF, CHRNB4, CHST11, CHSY3, CHTF8, CIDEB, CITED4, CKB, CLASP1, CLCN3, CLCN7, CLDN12, CLIC4, CLK3, CLN6, CLNS1A, CLPTM1, CLSTN1, CLTA, CMC2, CMIP, CMPK1, CMSS1, CMTM4, CMTM8, CNNM2, CNNM3, CNNM4, CNOT1, CNPY2, CNPY3, COBL, COCH, COG8, COL5A1, COL6A1, COLGALT1, COMMD1, COMTD1, COP1, COPE, COPS2, COPZ1, COX15, COX6A1, COX7A2L, CPA4, CPNE1, CPS1, CPT1A, CREB3L2, CREBBP, CREG2, CRIM1, CRLF3, CROCC, CRTAP, CRTC2, CRTC3, CS, CSDE1, CSF1, CSNK1A1, CSNK1D, CSNK1G3, CSTF3, CTBP1, CTBP2, CTC1, CTCF, CTDNEP1, CTNNA1, CTNNA3, CTNNAL1, CTNNB1, CTPS1, CTSB, CTSD, CTTNBP2NL, CUEDC1, CUL5, CUTC, CUX1, CYB561, CYFIP1, CYRIB, CYTH3, DAB2IP, DAG1, DAGLB, DALRD3, DAP3, DAZAP1, DAZAP2, DCAF10, DCAF5, DCAF6, DCAF7, DCP1A, DCTN1, DCTN4, DCUN1D4, DCXR, DDAH1, DDHD1, DDX1, DDX20, DDX23, DDX24, DDX39B, DDX42, DDX46, DDX47, DDX5, DDX56, DDX6, DEDD, DEF8, DENND11, DENND5A, DENND5B, DESI1, DGCR2, DGKD, DHFR, DHX16, DHX33, DHX34, DHX36, DHX8, DIAPH1, DICER1, DIDO1, DIO2, DIP2B, DIP2C, DLAT, DLG3, DLGAP4, DMD, DMTF1, DMWD, DMXL1, DNAJB4, DNAJB6, DNAJC11, DNAJC14, DNAJC3, DNAJC5, DNAJC6, DNASE1, DNASE2, DNER, DNM2, DNMT3A, DOCK5, DPP7, DPP9, DR1, DST, DSTYK, DTX2, DVL3, DYNC1LI1, DYNC2I2, DYRK1A, DZIP1, E2F3, ECHS1, ECI1, EDA, EDC3, EDF1, EEF1D, EEIG1, EEIG2, EFEMP1, EFHC2, EFTUD2, EGFL7, EGLN2, EGLN3, EHBP1, EHBP1L1, EIF2B4, EIF2B5, EIF2S3, EIF3D, EIF3M, EIF4A1, EIF4A2, EIF4B, EIF4EBP1, EIF4G1, EIF6, EIPR1, ELAVL1, ELF2, ELK4, ELL, ELOVL6, ELP1, ELP5, EMC6, EMC8, ENAH, ENO1, ENOSF1, EP300, EPAS1, EPB41, EPB41L4A, EPB41L4B, EPHA1, EPS15L1, ERC1, ERCC3, ERCC8, ERGIC1, ERGIC2, ERGIC3, ERI1, ERLIN1, ERMP1, ERP29, ESCO1, ESR2, ESRRA, ESYT2, ETFA, ETV4, ETV5, EXO1, EXOC3, EXOC4, EXOC6B, EXOSC3, EXT2, EYA3, EZR, FADS1, FADS2, FAF1, FAF2, FAM107B, FAM120A, FAM120AOS, FAM131A, FAM168A, FAM168B, FAM20C, FAM219A, FAM53B, FANCI, FARP1, FARP2, FASTK, FASTKD4, FBLN1, FBRSL1, FBXL18, FBXL6, FBXO11, FBXO2, FBXO22, FBXO31, FBXO46, FBXO7, FDPS, FEM1B, FERMT2, FEZ2, FGD6, FHL1, FIS1, FKBP10, FKBP5, FKRP, FLNB, FMC1-LUC7L2, FNBP1, FNBP4, FNDC3A, FNIP1, FOXJ3, FOXK2, FOXM1, FPGS, FRAS1, FRS2, FSTL3, FTSJ3, FUBP1, FUS, FYCO1, FZD10, FZD3, FZR1, G3BP1, G3BP2, GADD45GIP1, GAK, GALNT1, GALNT10, GALNT2, GAPDH, GAS2L3, GATAD2A, GATAD2B, GCNT2, GDA, GDAP1, GDAP2, GEMIN7, GET4, GFOD1, GFOD2, GGA1, GGCX, GGPS1, GHDC, GIGYF2, GIPC1, GIPC2, GJC1, GLIS2, GLO1, GLRX, GLRX3, GLUD1, GLUL, GNA11, GNA13, GNAI3, GNAL, GNAQ, GNAS, GNB1, GNB1L, GNL2, GNL3, GNL3L, GOLGA1, GOLGA3, GOLM1, GOLM2, GOLPH3, GON4L, GOSR2, GPAT3, GPAT4, GPATCH8, GPBP1L1, GPC1, GPI, GPM6A, GPR161, GPRC5A, GPRIN3, GPSM2, GPX4, GRAMD1B, GRAMD2B, GRB2, GREB1, GRPEL1, GRSF1, GSE1, GSK3A, GSKIP, GSPT1, GTF2E2, GTF2F1, GTF2H1, GTF2IRD1, GTF3C2, GTF3C5, GTPBP1, GTPBP4, GTPBP6, GXYLT2, H1-0, H1-2, H2AC13, H2AZ2, H2BC3, HAP1, HECTD1, HECTD4, HELLS, HERC2, HERC4, HERPUD1, HFM1, HIC1, HINT1, HIP1, HIP1R, HIPK2, HIPK3, HIRA, HIVEP3, HM13, HMG20A, HNRNPA2B1, HNRNPA3, HNRNPC, HNRNPF, HNRNPH1, HNRNPH3, HNRNPU, HOMER3, HOMEZ, HOOK2, HOXA10, HOXA9, HOXC10, HP1BP3, HPCAL1, HPDL, HPS5, HS2ST1, HS6ST1, HSD17B12, HSP90AA1, HSPA4, HSPA4L, HSPA5, HSPA8, HSPD1, HSPG2, HTATIP2, IARS1, IBTK, ICMT, IFNAR1, IFNGR2, IGF1R, IGF2BP1, IGF2BP2, IGF2R, IKZF3, IL11, IL6ST, ILF2, ILF3, ILKAP, ILRUN, IMPA2, INCENP, INF2, ING5, INPPL1, INSR, INTS11, INTS3, INTS6, INTS7, IP6K1, IP6K2, IPO11, IPO7, IQGAP1, IQSEC1, IRAK2, IRF2BP2, IRF3, ISYNA1, ITFG2, ITGA6, ITGAE, ITGAV, ITGB1BP1, ITPK1, ITPR1, ITPR3, ITPRIP, ITSN1, IWS1, JADE1, JAG2, JDP2, JPH1, JPT1, JSRP1, JUP, KANK1, KANSL1, KANSL2, KANSL3, KAZN, KCMF1, KCNG3, KCNQ2, KCTD20, KCTD3, KCTD7, KDELR2, KDM2A, KDM2B, KDM4B, KDM4C, KDM5A, KDM5B, KHDC4, KHDRBS1, KIAA1191, KIAA1549, KIF13A, KIF1C, KIF21A, KIF5B, KLC1, KLF12, KLF16, KLF3, KLF5, KLF6, KLHDC10, KLHDC3, KLHL15, KLHL18, KLHL23, KLHL26, KLHL29, KMT2C, KNOP1, KTN1, L1CAM, L3MBTL2, LAMA5, LANCL1, LARP1, LARP4B, LASP1, LDB1, LDHB, LEMD3, LGMN, LIFR, LIMCH1, LITAF, LMNA, LMNB2, LMTK2, LNX2, LONP1, LONP2, LOXL2, LPCAT1, LPGAT1, LPIN1, LRBA, LRP1B, LRP4, LRP5, LRP8, LRPAP1, LRPPRC, LRRC41, LRRC61, LRRC8D, LRRC8E, LRRTM3, LSM12, LSS, LTB4R2, LTBR, LTO1, LUC7L2, LUZP1, LY6E, LYN, LYPLA1, MACROH2A1, MAD2L2, MAGEB2, MALSU1, MAN2A1, MANBA, MAP2K1, MAP2K2, MAP2K3, MAP2K4, MAP3K2, MAP4K4, MAP7, MAPK1, MAPK12, MAPK14, MAPK6, MAPK9, MARF1, MARK3, MARK4, MAST3, MAT2A, MAX, MBD3, MCCC2, MCF2L, MCM4, MCRIP2, MCU, MDGA2, MDH1, MDH2, MDM2, ME1, MEAK7, MED12, MED12L, MED13, MED13L, MED26, MED29, MET, METAP1, METAP2, METRN, METTL8, MFSD11, MGA, MGAT5, MGST1, MICA, MICAL3, MICALL1, MICB, MICOS10, MICOS10-NBL1, MIF, MINK1, MISP, MITF, MKLN1, MKNK1, MKNK2, MKRN2OS, MLEC, MLF2, MLLT1, MLST8, MMACHC, MMP17, MNX1, MOB3C, MORC3, MPC2, MPP3, MPRIP, MREG, MRI1, MRPL3, MRPL37, MRPL46, MRPS11, MRPS18A, MRPS25, MRPS6, MRTFA, MSH6, MSL2, MSLN, MT-ND1, MT-ND4, MT-ND4L, MT-ND5, MTA1, MTAP, MTCL1, MTCL2, MTHFD1, MTMR3, MTMR4, MTOR, MUC13, MUC16, MVD, MYADM, MYC, MYH10, MYH9, MYL6, MYO10, MYO19, MYO1E, MYO9B, MYOF, MYPN, MZT2B, NAA10, NAA25, NAA38, NAA40, NAB1, NACC1, NACC2, NAP1L4, NARF, NAT9, NBPF1, NBPF19, NBPF26, NCAPD2, NCAPH, NCBP3, NCEH1, NCOA2, NCOR1, NCOR2, NDFIP2, NDRG1, NDRG3, NDUFA13, NDUFB9, NDUFS1, NDUFS7, NDUFV1, NEDD4L, NEK7, NELL1, NETO2, NFAT5, NFIC, NFIX, NGRN, NHSL1, NHSL3, NIBAN2, NIPBL, NIT1, NKTR, NKX2-3, NLE1, NLGN2, NLRP1, NMNAT1, NMRAL1, NNT, NOL10, NOL4L, NOL9, NONO, NOP56, NOP9, NOPCHAP1, NOTCH1, NPC1, NPDC1, NPEPL1, NPEPPS, NPIPA1, NPLOC4, NPM3, NPR3, NPRL3, NPTX1, NQO1, NR1D2, NR2C2, NR2F1, NR2F2, NRIP3, NRP2, NSD1, NSD2, NT5C2, NTN4, NUB1, NUBP2, NUCB2, NUCLEOLIN, NUDC, NUDCD3, NUP107, NUP155, NUP188, NUP205, NUP88, NUP98, NUTF2, NXN, NXPE3, OAZ1, OAZ2, OGDH, OGFOD1, OGT, OPHN1, OPN3, ORC5, ORMDL2, OSBP2, OSBPL1A, OSMR, OTUD3, OTUD5, OTULINL, OVOL2, OXA1L, P2RY11, P3H3, P4HA3, PABPC1, PABPC1L, PABPC3, PABPN1, PACSIN2, PAFAH1B1, PAICS, PAIP2, PAK1, PALLD, PALM, PAM16, PAN3, PANK2, PAQR4, PARD3, PARD3B, PARP12, PARP16, PCCB, PCDH11X, PCGF3, PCGF6, PCID2, PCM1, PCMT1, PCNX3, PCSK9, PDAP1, PDCD6, PDE3A, PDE4A, PDE4D, PDE8A, PDHA1, PDIA4, PDPR, PDS5A, PDS5B, PDXDC1, PEDS1, PEDS1-UBE2V1, PELP1, PER1, PERP, PEX10, PFAS, PFKFB2, PFKFB3, PFKP, PFN2, PGAM5, PGCKA1, PGD, PGRMC1, PHACTR1, PHACTR2, PHACTR4, PHC3, PHF20, PHF3, PHF8, PHGDH, PHLPP1, PHTF1, PHTF2, PI4K2B, PI4KA, PID1, PIEZO1, PIGQ, PIGT, PIK3C2A, PIK3C2B, PIKFYVE, PIP5K1A, PITPNM1, PKDCC, PKM, PKMYT1, PKP4, PLA2G12A, PLA2G15, PLA2G4A, PLAC8, PLAGL1, PLBD2, PLCG2, PLEKHA2, PLEKHA6, PLEKHB2, PLK1, PLOD3, PLP2, PLPP2, PLS1, PLXNA2, PLXNB2, PLXND1, PMEPA1, PMF1, PMF1-BGLAP, PML, PMM2, PMPCB, PNKP, PNPLA2, POLA1, POLD2, POLR1B, POLR1D, POLR2L, POLR3E, POM121, POMGNT2, PON2, POR, POTEF, POU2F1, PPAN-P2RY11, PPARD, PPARGC1B, PPFIA1, PPFIA3, PPIA, PPIP5K1, PPME1, PPOX, PPP1CA, PPP1CB, PPP1CC, PPP1R13B, PPP1R13L, PPP1R16B, PPP1R9B, PPP2CB, PPP2R1A, PPP2R1B, PPP2R2B, PPP2R5A, PPP2R5C, PPP2R5E, PPP3R1, PPP4R1, PPP4R2, PPP5C, PPP6R2, PPP6R3, PRC1, PRCC, PRDX1, PRDX4, PRICKLE3, PRKACB, PRKAR1B, PRKAR2B, PRKCI, PRKCSH, PRKD3, PRKRIP1, PRMT1, PRMT3, PRPF31, PRR14L, PRRC2C, PSMA3, PSMA5, PSMB7, PSMC3IP, PSMD1, PSMD2, PSMD8, PSME3, PSMG3, PSPH, PSTPIP2, PTBP1, PTCH2, PTDSS1, PTDSS2, PTGES3, PTK2, PTK6, PTMA, PTMS, PTP4A2, PTPA, PTPN11, PTPN12, PTPN3, PTPRD, PTPRF, PTPRJ, PTPRM, PTPRS, PTTG1IP, PUM1, PUM2, PUS7, PVR, PWWP2A, PXN, QPCTL, QSOX1, QSOX2, R3HDM1, RAB10, RAB11FIP1, RAB11FIP3, RAB11FIP5, RAB13, RAB21, RAB2A, RAB31, RAB3GAP1, RAB3GAP2, RAB5IF, RAB6A, RAB7A, RABEP1, RABEP2, RABGEF1, RAD23A, RAD23B, RAD51C, RAD9A, RAF1, RAI1, RAI14, RALA, RALB, RALGDS, RALY, RANBP1, RANGAP1, RAP1B, RAP1GAP2, RAP1GDS1, RAPGEF2, RAPGEF6, RAPH1, RARA, RARS1, RASAL2, RASGEF1C, RASL10B, RB1CC1, RBAK-RBAKDN, RBFOX2, RBM12, RBM19, RBM27, RBM33, RBM47, RBM6, RBMX, RBSN, RC3H1, RC3H2, RCAN1, RCC1, RCC2, RCL1, RCN1, RCOR1, RDX, RELL1, RELN, RER1, RERE, RETREG2, RFC1, RFC2, RFFL, RGPD5, RHEB, RHOBTB2, RHOBTB3, RHOD, RHOF, RHOG, RHOT2, RHPN2, RIC1, RICTOR, RIF1, RIPOR1, RLF, RMND5B, RNASEH1, RNASEH2A, RNASEK, RNASET2, RNF121, RNF216, RNF220, RNF31, RNF34, RNF38, RNF4, RNF8, RNGTT, RNPEP, RNPEPL1, ROBO1, RPA1, RPL10A, RPL18A, RPL22, RPL23, RPL26, RPL27A, RPL28, RPL3, RPL37, RPL4, RPL7L1, RPLP0, RPLP1, RPLP2, RPRD1B, RPS10, RPS10-NUDT3, RPS12, RPS15, RPS17, RPS19, RPS2, RPS29, RPS3, RPS6KA2, RPS6KB1, RPS8, RPS9, RPSA, RPTOR, RRBP1, RREB1, RRM2, RSBN1L, RSL1D1, RSPH9, RTCB, RTL10, RTN3, RTN4, RTN4RL1, RUSC2, RXRA, RYBP, RYR2, S100A6, SAAL1, SACM1L, SACS, SAMD11, SAMD4A, SAMHD1, SAP30BP, SAPCD2, SART1, SART3, SBNO2, SCAMP3, SCAMP4, SCAND3, SCARB1, SCYL1, SDHAF2, SEC22B, SEC23B, SEC24B, SEC63, SECISBP2, SEL1L, SELENOI, SEMA3B, SEMA4C, SEMA6D, SENP2, SENP3, SERINC5, SERTAD2, SETD2, SETD3, SETD7, SETX, SF3B1, SF3B3, SF3B4, SFPQ, SFT2D2, SFXN5, SGK1, SGMS1, SGSM3, SGTA, SH2B2, SH3BP4, SH3BP5L, SH3PXD2A, SH3RF1, SH3RF3, SHANK2, SHB, SHISAL1, SHKBP1, SHLD2, SHOC2, SHPK, SHROOM3, SIAE, SIK2, SIK3, SIN3A, SIPA1, SKI, SKP2, SLC12A4, SLC12A7, SLC16A1, SLC16A3, SLC20A1, SLC20A2, SLC23A1, SLC25A13, SLC25A3, SLC25A36, SLC25A43, SLC25A5, SLC27A4, SLC29A1, SLC2A1, SLC31A1, SLC35A4, SLC35D1, SLC35D2, SLC35D4, SLC35E1, SLC35F2, SLC35H1, SLC38A1, SLC39A10, SLC39A3, SLC39A8, SLC3A2, SLC43A2, SLC43A3, SLC44A1, SLC4A7, SLC52A2, SLC5A3, SLC5A6, SLC66A2, SLC71A2, SLC7A5, SLC7A6, SLC7A6OS, SLC8B1, SLC9D1, SLCO3A1, SLCO5A1, SLX9, SMAD1, SMAD3, SMAD4, SMAGP, SMARCA4, SMARCC1, SMARCD2, SMC4, SMCHD1, SMG6, SMG7, SMIM13, SMOC1, SMOX, SMPD4, SMS, SMTN, SMUG1, SMYD4, SMYD5, SNAPC5, SND1, SNN, SNORC, SNRPB, SNU13, SNX12, SNX13, SNX19, SNX27, SNX30, SNX5, SOAT1, SOCS5, SOD2, SORCS2, SOX13, SPAG17, SPAG9, SPATA21, SPATA2L, SPATA9, SPATS2, SPCS3, SPDYA, SPEN, SPIDR, SPINDOC, SPIRE1, SPIRE2, SPRED1, SPSB3, SPTAN1, SPTBN1, SPTBN2, SPTLC2, SPTSSA, SRA1, SRD5A1, SREBF1, SRFBP1, SRGAP1, SRP72, SRPK1, SRPK2, SRRM3, SRSF11, SRSF2, SRSF3, SSBP1, SSH1, SSH2, SSR3, SSU72, ST3GAL2, ST3GAL4, ST7, STARD3, STARD9, STAT3, STAT5B, STC2, STEAP1B, STIP1, STK10, STK11IP, STK17A, STK24, STK38, STK38L, STPG4, STRN3, STRN4, STT3B, STUB1, STX16, STX3, STX6, SUB1, SUN1, SUN2, SUPT16H, SUPT3H, SUPT5H, SUPT6H, SURF6, SUSD6, SUZ12, SYBU, SYNCRIP, SYNE2, SYNPO, SZRD1, TACC2, TAF15, TAF5L, TAF8, TAFA2, TALDO1, TAOK3, TARDBP, TASOR, TAX1BP3, TBC1D16, TBC1D24, TBC1D2B, TBC1D30, TBCD, TBL1X, TBL1XR1, TBL2, TBX1, TCF12, TCF20, TCFL5, TCP11L1, TDG, TDRD9, TEAD1, TEAD3, TENT4A, TENT4B, TEX2, TFRC, TGFB1, TGFBR1, TGFBR2, TGFBRAP1, TGIF2, TGIF2-RAB5IF, THAP3, THAP4, THOC3, THRAP3, TIAL1, TICAM1, TIMM17A, TIMM50, TIMP2, TINCR, TJAP1, TKT, TLDC2, TLE1, TM4SF1, TM7SF3, TM9SF3, TM9SF4, TMC5, TMCO1, TMED7, TMED7-TICAM2, TMED9, TMEM101, TMEM107, TMEM109, TMEM120B, TMEM141, TMEM14B, TMEM161A, TMEM165, TMEM184A, TMEM214, TMEM242, TMEM245, TMEM38A, TMEM38B, TMEM50A, TMEM50B, TMEM53, TMEM9, TMEM91, TMOD3, TMTC3, TMX2, TNFRSF10A, TNFRSF10B, TNFRSF1A, TNKS, TNKS2, TNPO1, TNPO3, TNRC18, TNS3, TOMM20, TOMM34, TOP1, TOR1AIP2, TPCN2, TPD52L2, TPM2, TRAF2, TRAF7, TRAP1, TRAPPC10, TRAPPC3, TRIM25, TRIM33, TRIM56, TRIM59, TRIO, TRIP13, TRMT1, TRMT61A, TRPC4AP, TRPM7, TSEN2, TSFM, TSNAX, TSNAXIP1, TSPAN17, TSPAN5, TSR1, TTC19, TTC27, TTC4, TTC7A, TTI2, TUBB4A, TUBB4B, TUBB6, TULP4, TXLNA, TXNDC11, TXNDC12, TXNRD1, UBA2, UBAC1, UBAP1, UBAP2, UBAP2L, UBASH3B, UBE2D2, UBE2D3, UBE2G1, UBE2G2, UBE2J2, UBE2L3, UBE2N, UBE2O, UBE2S, UBE3C, UBE3D, UBE4B, UBN2, UBQLN1, UBR5, UBXN2A, UBXN6, UCK2, UCP2, UGCG, UGDH, UIMC1, ULK1, UQCC1, UQCC2, URM1, UROS, USHBP1, USP10, USP11, USP14, USP19, USP22, USP24, USP32, USP34, USP36, USP39, USP53, USP54, USP7, USP9X, UTP18, UTP20, UTP4, UTP6, VAMP3, VANGL1, VASP, VAV2, VCL, VGLL4, VIPR1, VKORC1L1, VMA12, VMA21, VPS35L, VPS4A, VPS53, VPS72, VRK1, WASF1, WASF2, WDPCP, WDR1, WDR13, WDR3, WDR37, WDR4, WDR43, WDR6, WDR91, WEE1, WIPF2, WLS, WNK1, WNK2, WNT7B, WSB1, WTAP, WWC1, WWOX, WWTR1, XPNPEP1, XPO1, XPO4, XPO6, XPO7, XPR1, XRCC3, XRCC5, YBX3, YEATS2, YIF1B, YIPF4, YPEL2, YWHAB, YWHAE, YWHAQ, YY1, YY1AP1, ZBTB10, ZBTB35, ZBTB43, ZBTB46, ZBTB7A, ZBTB7B, ZC3H7B, ZCCHC24, ZDHHC14, ZDHHC5, ZFAND3, ZFHX3, ZFP41, ZFR, ZFX, ZKSCAN5, ZMAT2, ZMIZ1, ZMIZ2, ZMYM2, ZNF124, ZNF148, ZNF264, ZNF277, ZNF326, ZNF354B, ZNF444, ZNF445, ZNF460, ZNF467, ZNF484, ZNF587B, ZNF598, ZNF609, ZNF668, ZNF713, ZNF787, ZNHIT3, ZP3, ZRANB3, ZSCAN25, ZYX
Column: 12915_2017_444_MOESM4_ESM.xlsx-genes_intersect_reads-gene_name

Genes (201): ABCF2, ALDOA, ALPP, ALYREF, ANXA1, ANXA2, ANXA5, AP3B1, ARG1, ASS1, AZGP1, BLMH, BRIX1, CAD, CAT, CCT3, CD55, CHD4, CKB, CMSS1, CUL4A, DCAF13, DDX10, DDX21, DDX23, DDX27, DDX5, DDX56, DHX9, DNAJA2, DNTTIP2, DSC1, DSG1, DSP, EEF1A2, EEF1G, EEF2, EFTUD2, EIF2S2, EIF2S3, ELAVL1, ENO1, FAU, FDPS, FSCN1, G3BP1, G3BP2, GAPDH, GDI2, GNL3, GPC1, GPRC5A, H1-2, HAL, HNRNPA0, HNRNPA1, HNRNPAB, HNRNPC, HNRNPD, HNRNPF, HNRNPL, HNRNPR, HNRNPU, HNRNPUL1, HNRNPUL2, HSPA1A, HSPA1B, IGF2BP1, IGF2BP3, ILF2, ILF3, IMP4, IMPDH2, JUP, KLHDC10, KPNA2, LDHA, LDHB, LRPPRC, LTV1, MAGEB2, MAGED2, MATR3, MCM7, MDH1, MYBBP1A, MYL1, MYO5A, MYO5C, NAP1L1, NAT10, NOP16, NOP53, NUCLEOLIN, PABPC1, PABPC4, PFN1, PGAM1, PGK1, PIP, PKM, PKP3, POLR2B, PPIA, PPP2CA, PRDX1, PRDX2, PRPF19, PRPF6, PSMC5, RAP1A, RBBP4, RBM39, RBMX, RPL10, RPL10A, RPL11, RPL12, RPL13, RPL13A, RPL14, RPL15, RPL17, RPL18, RPL18A, RPL19, RPL21, RPL22, RPL23A, RPL26, RPL27, RPL27A, RPL28, RPL3, RPL30, RPL31, RPL32, RPL34, RPL35, RPL35A, RPL36, RPL36AL, RPL37A, RPL38, RPL4, RPL5, RPL6, RPL7, RPL7A, RPL8, RPL9, RPLP0, RPS11, RPS12, RPS13, RPS14, RPS15, RPS15A, RPS16, RPS17, RPS19, RPS2, RPS20, RPS23, RPS24, RPS25, RPS26, RPS27A, RPS3A, RPS4X, RPS6, RPS7, RPS8, RPS9, RPSA, RSL1D1, SACK1B, SACK1H, SERPINB12, SF3B2, SLC1A5, SLC25A13, SLC25A6, SYNCRIP, TAGLN2, TARS1, TF, TGM1, TKT, TOP1, TPI1, TRIM25, TRIM28, TRIP13, UBTF, UPF1, VCP, WDR46, XPOT, YBX1, ZC3HAV1
Column: 12915_2017_444_MOESM2_ESM.xlsx-Sheet1-Porteins_identified_in_T7-TRIM25_Co-IP

Genes (90): AHNAK, ALDOA, ANKHD1, ANXA1, ANXA2, ARG1, AZGP1, BAG2, BAG6, BLMH, CAD, CALML5, CASP14, CAT, CD55, CDK1, CREBBP, DDB1, DNAJA1, DNAJA2, DNAJB6, DSC1, DSG1, DSP, EEF1A2, EIF2B4, EIF2S3, ENO1, EP300, FDPS, G3BP2, GAPDH, GPC1, GPRC5A, HSPA1B, HSPA2, HSPA8, HSPB1, HUWE1, IGF2BP1, ILK, JUP, LDHA, LGALS7, MAGED2, NPEPPS, PGAM2, POLR2B, PPIA, PRDX1, PRDX2, PRDX6, PRPF6, PSMD1, RPL13, RPL6, RPS10, RPS12, RPS15, RPS27A, RPS29, S100A7, S100A8, S100A9, SEC23A, SERPINB12, SERPINB3, SQSTM1, TBL1X, TF, TGM1, TKT, TMED10, TNPO3, TPI1, TRIM25, TUBB, TUBB2A, TUBB2B, TUBB3, TUBB4A, TUBB4B, TUBB6, UPF1, VCP, WDR77, XPO7, YBX1, YWHAZ, ZC3HAV1
Column: 12915_2017_444_MOESM2_ESM.xlsx-Sheet1-Porteins_identified_in_T7-TRIM25ΔRBD_Co-IP

Genes (97): ALDOA, ALPP, ARG1, BCL9, CD55, CREBBP, DDB1, DDX20, DDX56, DSC1, DSG1, EIF2B4, ENO1, EP300, FCF1, FUS, G3BP1, G3BP2, GAPDH, GPC1, GPRC5A, HSPB1, IMP3, IMP4, IMPDH2, JUP, KPNA2, LYZ, MAGED2, MSH2, MYL12B, MYO5B, NAP1L1, NUCLEOLIN, PRDX1, PRDX2, PRKDC, PRPF8, RAB5B, RPL10, RPL10A, RPL12, RPL13, RPL13A, RPL14, RPL15, RPL17, RPL18, RPL18A, RPL21, RPL22, RPL27, RPL27A, RPL3, RPL30, RPL31, RPL34, RPL35, RPL35A, RPL36, RPL37A, RPL38, RPL4, RPL5, RPL6, RPL7, RPL7A, RPL8, RPLP0, RPS11, RPS13, RPS15, RPS2, RPS23, RPS24, RPS27A, RPS29, RPS4X, RPS8, RPS9, S100A8, S100A9, SACK1H, SF3B1, SLC1A5, SNRPD3, SYPL1, TCOF1, TMED9, TMEM33, TRIM25, UBTF, USP5, UTP11, VSIG8, XRCC5, XRCC6
Column: 12915_2017_444_MOESM2_ESM.xlsx-Sheet1-Porteins_identified_in_T7-TRIM25_RNases_Co-IP

Genes (8): CRABP2, EPHX1, ERLIN1, RCN3, SERPINB5, TMX2, TRIM25, ZC3HAV1
Column: 12915_2017_444_MOESM3_ESM.xlsx-Sheet1-Proteins_identified_in_cell_extract

Paper: PMC5678581
